Source: Rummagene, which extracts columns of genes from supplementary tables. Genes are given as human symbols even where the study used another organism, and not in the table's order.

Genes (135): ZNF439 SCUBE2 LGI1 CCDC152 COBL MAL EPHB6 NKX2-2 HOXC9 NEUROD1 MYOCD MAB21L1 SLC6A1 SLFN11 GABRG2 MT1F CALB1 ONECUT2 LAMA3 TMEM158 RET ITPR3 GASK1A PERP TCEAL7 MPPED1 S1PR5 PLP1 GRM8 PCDHGC3 NIBAN1 TNR ISL2 HOXA7 ASTE1 ECHDC2 POTEC NEFH SLCO1C1 PCDHA13 CHAT SLC38A4 SATB2 NRGN THSD4 FERMT1 PMEL ZNF680 SLC32A1 FOXC1 L1TD1 B3GALNT1 CRISPLD2 GRID2 RNF180 CPS1 NRN1 PRKCB SHOX2 ADCY8 HEPH DKK1 SGCD RUNX3 NKX3-2 FOLH1 FZD10 MAB21L2 BRINP3 NEGR1 PTPRN2 TLL1 OPRD1 VPS37B SKAP2 FOXD1 VSX1 GREM2 CLEC3A LHX4 CPT1C TEK HOXB1 COL5A2 TBX15 KCND3 RCAN3 SYT9 ZIC3 VAX2 SERPINA5 FOXA1 EDA2R PITX2 EGFR GABRE HOXC8 IL20RA CSMD2 IKZF1 TUBB4A ZNF132 LHX3 PAQR5 MT1G FEZF1 PPARG TAL1 CSRP1 POU3F4 CYP2S1 GHR ACADL SLC18A3 TFAP2A SLC6A11 HOXC6 SLFN12 ANKRD30B MNX1 CHL1 ZNF572 ADAMTS3 TBX2 UNC5B SLC6A5 FLI1 ASIC4 GATA3 B3GAT2 UNCX ME3 NRP2 ATP6V1B1 CDKN2A
Column: media-2.xlsx-DEG_THP_vs_TP_iNPC-THP_vs_TP_iNPC_DEG_related_to_Fig_S1
Caption: in contrast to TP53R248Q iNPC (Fig. 2B). The 135 differentially expressed genes (DEG) (Q<0.05, **Supplemental Tables**)

Genes (539): RIBC2 RTN1 CKAP2L UNC5C MLH3 SPOCK1 HPGD YPEL4 PLAAT4 CYP2E1 THBS3 CBS HLA-DQA1 BMPER ANKRD34B PODNL1 LIX1 COL20A1 FOXA1 ADAMTS16 KCNS3 AREG ZNF785 ARHGAP45 ZNF215 SBSPON SYNPO NCAPG CD34 HMSD LXN STEAP1B SGCD RAB6B PCDHB12 PLPP4 BRINP3 TMPRSS2 TNFAIP6 BTC ODAPH STK26 FLRT2 LCNL1 LDLRAD4 IRX4 ESPL1 IFITM10 KLRK1 PRIM1 FAM78B SPOCD1 SAMD11 TMSB15A WDR72 DSC3 FAM220A LHX1 TUSC1 LLGL2 PIEZO2 PAX3 COMP RAD54L CD82 RASGRF2 STMN4 CIT KLRC4 PADI2 CMKLR1 FAP ACAN ANO4 CHD5 NRXN2 PPP1R1B PTGER4 PROCR GABRE GRM8 PRKCH EFNA5 PARVG P4HA1 PI3 CER1 TRPC6 GFAP LBX1 SRPX2 FCGBP CNPY1 NMU KLRC2 SNAP25 POLA2 MT1G SULT1E1 CNTN2 ALDH1L1 FEZF1 CENPV TNFSF4 NCAN NELL2 NEIL3 ANKRD18B BRCA2 XK UBE2H MMRN1 EPHA6 PCDHA2 FAM241A EXTL1 PLPPR2 GJB6 CTXND1 GALNT5 C4B P2RX6 FILIP1L P4HA3 SULT1C2 TMEM63C TSPAN7 COL8A2 GRID1 SLC34A2 FBXO32 TMEM121 ADAMTS14 STAC IGFBP7 SEMG1 ASIC4 SPARC POSTN FANCA CXCL12 RBPMS2 ZNF572 SSTR2 CPS1 PLBD1 LIN28B ANGPTL4 SLC12A3 TMEM215 CDC42EP2 SAT1 CTCFL COL24A1 SYT9 SP6 ERBB3 DSC2 FANCI ADGRL4 PIK3IP1 PLCXD3 TMEM132A GPRIN3 MDGA2 ATP6V0D2 FN1 LMOD1 PDPN SELL RADX APCDD1L EYA2 POLQ ENG MT1M ZIC3 CHRNA1 TEK CCNA1 KLF14 TMEM229A SLC6A20 CDKN2B NDNF MT1F H3C2 NPFFR2 GDF6 PNPO SOX9 ATP6V1B1 NAT16 ACTA2 NAALAD2 CACNG5 LHX2 ICAM5 TIFA LRRN4CL KLRC4-KLRK1 OASL DLX2 CENPF DIPK1C INPP5D SLC31A2 C1orf94 DCAF12L2 CA8 GABRG2 KCNS1 LRRC8C CNMD PTGIS GLB1L3 E2F7 CHRNB3 UBE2T STEAP2 HES5 TMEM108 DHRS3 GRIN3A THSD7A OLIG1 MATN2 ZNF536 CTTNBP2 STK17A TFPI2 CFAP300 OCIAD2 ERFE GPR183 LGALS8 ATP1A2 SCD CXCL14 ASTE1 SCRG1 FOXF1 MYO3A ACOT2 FAIM LUZP2 LAMC2 TMEM130 SLCO4C1 SMCO3 HS3ST5 OSR2 SERPINI1 EPB41L3 PITX2 NTN4 OPRD1 NHLH2 ESPN GADL1 PGM5 ME3 COL23A1 KIAA1755 GJB7 CRYAB ZFPM2 CCND2 H2AC6 TFAP2B TMEM74 BUB1B MALRD1 KIF4A GRIK3 PBXIP1 TWIST1 IGF2BP1 RTKN2 CHDH MAPT TBC1D2 VAT1L GPNMB NAP1L2 YPEL2 KIF2C ATP8B1 LGALS2 EMC10 RHOJ VAX2 CNTN6 SLC7A3 DTX4 SYT10 NUP62CL ABCD2 CDCA5 TCP11L2 GATA3 FGL2 KIFC1 BLM CLDN10 RNF128 PNRC1 TGM2 PRKCB C4A DLGAP1 SPON2 LRRN2 CHRNA7 SYNPO2 NKX6-2 ARHGEF39 NEUROD2 KIF26A RRM2 MAP1LC3A RGS11 MPPED2 ZNF439 PTCHD4 CRIP1 MT1E EXPH5 FBLN2 JAKMIP3 NETO1 PDZRN4 FGD5 KCNJ3 DEPTOR NRG3 CILP LARGE2 SYPL2 CYP1B1 TUBB4A POU3F1 KLHL1 DLX5 SLPI PCDHA13 HMGB2 NCAPH HAPLN1 MAP10 S100A6 MAP3K7CL FOXC1 C16orf89 TRPS1 TMEM255A ULBP2 SOX3 CNTN1 KCND1 PAX2 SVOP XKR5 GJB2 GRIA2 VPS37B NRK DYDC2 ADGRL1 STXBP6 SLC46A3 MCHR1 KCNMA1 DMD GABRR1 COL9A2 COL14A1 VCAM1 CACNA1S FANCD2 VSTM5 TUBA4A FGF1 BCL6 CDCA2 FGFBP3 CLIC2 C1S CENPU GPR18 NTNG2 ZNF488 PRR5L E2F2 CNRIP1 FHDC1 TMEM229B RBM46 CPT1C ALPK2 EBF3 PMP2 DDIT4L RNASEH2B ELFN2 IGIP SYT3 TICRR VAX1 NEK11 RPRM AKAP6 CCDC152 ABCB4 TMOD1 CDKN2A FAM162B MOG EME1 KCNK9 TMEM59L NKAIN3 NKAIN2 LOX NSG2 SKIDA1 SYT13 SPRN KLF17 OPRM1 SSC5D DACH1 PLCD4 CDH1 CCDC80 TMEM71 GXYLT2 STEAP1 ZNF747 LGI3 COL1A1 CSMD2 LRRC4B GMNN LRFN5 COL9A3 SKAP2 HHEX PPARG DTL PTGDS CNGB1 H3C6 CPZ ZNF540 MCM10 LRRC7 IKZF1 BHLHE41 NNMT RNF112 GNAL RNF175 PPEF1 MPV17L VWA1 SATB2 KCNV1 NGEF CSRP1 CCL2 DACH2 SLC26A2 MFAP2 CDCA8 MAN2B2 TLCD4 BTD BBOX1 LRAT ADCYAP1 SLC9A9 TLE2 APELA JOSD2 VSX2 SLC1A1 B3GALNT1 SORBS2 GSC CTF1 FOXM1 PLAAT5 REPS2 ITGA11 HES2 SLCO5A1 FIBCD1 HECW1 ZNF680 FCGR2A SMIM10 DSG2 CYBB RNLS COL26A1 DLX1 ASPN IFNLR1 HERC5 LHX4 MPZ MYT1L SLC38A3 PBK MAB21L2 TNFRSF10D CRTAM HOXA7 SCN3A DCHS2 TRHDE IL17RB EXO1 DYSF GLT8D2 TNFSF10 UGT8 MCM7 KIF15 ITGA1 SYN2 HLA-DRB1 PTGFR EMB DCSTAMP SHOX2 SHANK1 CHST15
Column: media-2.xlsx-DEG_THP_vs_TP_iDMG_cells-THP_vs_TP_iDMG_DEG_related_to_Fig_3
Caption: in contrast to TP53R248Q iNPC (Fig. 2B). The 135 differentially expressed genes (DEG) (Q<0.05, **Supplemental Tables**)

Genes (133): CHRNA1 GATA5 ADARB2 TWIST1 PDCL2 CES1 TLX1 THEM5 COL1A2 CDC20B PITX2 SLC32A1 SLFN13 CBLN4 SOWAHB MNX1 TACSTD2 DLX6 DMRTA2 KL EOMES ENTPD2 TAC1 SLC6A20 GAD2 CRYM DLX5 EN1 PDLIM4 GATA4 GRB7 AKR1B10 SIX1 NKX3-2 ZIC5 HOXD9 OGN STRA6 ATP6V1B1 PITX1 OTOG ECEL1 ISLR NPNT LTBP2 SCGN TAC3 VIT HOXC10 DLX1 PTCHD3 HOXB6 FOXD1 SLC6A2 SP6 TESPA1 C14orf39 HOXC6 DLX2 SYNPR ZIC2 LHX6 VAX1 HAND2 TMT1B ULBP1 SLC6A7 LOXL4 CMKLR1 TWIST2 FZD8 CCDC8 PAX2 PRSS16 LGR6 POSTN EGR4 GPX8 GJB6 COL3A1 SIX3 MSLN MCOLN3 HOXD10 SERPINB1 GDA NRN1 TH ARX C1orf53 FOXE1 TFAP2B RAB34 GAB4 ITGA10 PNOC GLI1 KCNS1 CYP26A1 HTR1D DMC1 CER1 TFAP2C CAPN6 EMX2 VAX2 NCMAP SYPL2 OTX1 DMRT2 TTC12 TBR1 MEOX1 SCARA5 CDKN2A CNPY1 TFAP2A CD207 RHOD HOXB7 CCNO ALX4 TEX36 CLEC4F ELOVL2 LHX9 EN2 FOXG1 FOXB1 CCK RTP1 IGFBP6 ARSI
Column: media-2.xlsx-DEG_all_pHGG_panel-H3_3K27M_vs_non-H3_3K27M_DEG_in_entire_patient-derived_panel_related_to_Fig_3_S4
Caption: in contrast to TP53R248Q iNPC (Fig. 2B). The 135 differentially expressed genes (DEG) (Q<0.05, **Supplemental Tables**)

Genes (192): C14orf39 VAX2 SYPL2 CCDC68 DPT LHX6 EOMES BHLHE22 TRAPPC3L ARHGEF28 RRAD KRT5 RHOD MICAL2 SLFN13 IL4R C19orf33 MME TRIM38 COL10A1 KRT17 ZIC2 HOXD9 TFAP2A IL7R MYPN FBP2 NR2E1 ZIC5 BCL2A1 PTPRH PROCR PGM5 TMEM171 ACTG2 CDC20B CYTH4 CPED1 GRM3 XDH HOXD10 GABRG1 IGF2BP1 SLC38A4 CCDC8 DACH2 TOR4A TWIST2 PHACTR2 MEOX1 DLX4 NCMAP KRT75 GNA15 MFAP4 MNX1 GNGT1 GPR88 CEMIP EN1 ULBP2 F13A1 LRRC18 S100A5 PCSK9 TPD52L1 LHX9 DMBT1 NRN1 TEX36 KRT15 OSR2 ACP3 SYDE2 KCNJ15 IER3 IL1RN DIO3 LRRC15 GJB2 BDKRB2 NPY5R STEAP3 FOXJ1 S100A4 FOXE1 NEUROG2 CD74 VGLL2 OCLN ASS1 PADI3 DLX2 CACNA1E SCARA5 ACP7 CHD5 COL21A1 AMPD3 TMEM252 TFPI2 PRR15 HSD17B2 PKP2 TTC12 BARX1 HS3ST1 TINAGL1 RAC2 LRRC8E PRDM1 LECT2 CDA SIX3 WT1 KCNS1 GPR17 TTC9B HTR7 MPP7 HOXC6 HOXC10 DMRTA2 MCOLN3 ITGA2 CCNO KRT16 FOXD1 CER1 HAPLN1 PKP3 ULBP1 KCNQ3 TWIST1 GPR68 PDLIM4 HTR1D SERPINB1 ARSI S100A13 DLX1 MSLN TBX3 FEZF1 HHEX ASB9 FOXG1 CH25H RBFOX1 SHOX GALNT6 VAX1 GPX8 CPLX2 FOXL2 PITX2 ARX TMEM119 CCK TESC S100A9 VIT BNC1 PADI4 SERPINF1 FBN1 PCOLCE SLC32A1 RALYL JPH2 PRSS16 CPN2 KRT18 IGFN1 PKP1 GPRC5A GATA4 SLC17A8 SERPINB9 CYP24A1 ADARB2 NKX2-5 TCERG1L LAMC2 RAB34 LAPTM5 FGF5 IL32 SEMA3F HAND2 MPZL2 ADTRP
Column: media-2.xlsx-DEG_pHGG_cells-H3_3K27M_vs_non-H3_3K27M_DEG_in_pHGG_patient-derived_cell_lines_related_to_Fig_S5
Caption: in contrast to TP53R248Q iNPC (Fig. 2B). The 135 differentially expressed genes (DEG) (Q<0.05, **Supplemental Tables**)

Genes (104): CCDC8 DLX1 CBLN4 CAMK2A DLX5 NRGN RHOD GDA LRRC52 SLC17A7 TFAP2C ULBP1 NPTX2 SLC6A20 CAMK1G HOXD10 DTHD1 DMRT2 PROKR2 CNPY1 POSTN KCNS1 LGR6 PLA2G5 WNT1 FEZF2 CDKN2A DLX2 CCK TLX1 SCGN ISLR ARX FZD8 GPR26 RTP1 ECEL1 STRA6 NPNT HTR1D FAM162B KL TFAP2B CLEC4F CHRNA2 SLC32A1 EN1 PDCL2 P2RX2 ELOVL2 CMKLR2 GAD2 PTCHD3 VIT HAND2 PDLIM4 VAX1 CAPN6 KCNV1 CCNO EN2 FOXG1 NPSR1 ALX4 NR2E1 CXCL14 DLX6 TMT1B ATP6V1B1 HMCN2 FOXD1 SLC6A2 SYPL2 EMX2 PNOC FOXE1 PDYN EGR4 IGFBP6 TAC1 GABRA1 CRYM TFAP2A OTX1 TBR1 HOXC10 NPY RAB34 NKX3-2 BARX1 SLC6A7 OMD OTOG GLI1 HOXD9 VAX2 SIX1 GJB6 ENTPD2 TESPA1 MNX1 SMIM43 C14orf39 SYNPR
Column: media-2.xlsx-DEG_pHGG_tumors-H3_3K27M_vs_non-H3_3K27M_DEG_in_pHGG_tumor_samples_related_to_Fig_S6
Caption: in contrast to TP53R248Q iNPC (Fig. 2B). The 135 differentially expressed genes (DEG) (Q<0.05, **Supplemental Tables**)

Genes (1400): SLC29A2 ANPEP MYEOV TREX1 DUSP5 UNC93B1 TRIP6 CACNA1B FAM43A PXMP4 ALPK1 SH2B3 HLA-B KDELR3 TM4SF18 LGI2 LY96 PLAUR PDGFB LMCD1 SLC19A3 LGALS3BP WFIKKN1 ELOVL1 IGF2BP1 FGF19 ACTA2 NPPC CXCL2 MYH14 NHLH1 HOGA1 IL7 POSTN CA4 PFKP DCN PLPPR4 CTSV SINHCAF COL5A3 HIVEP3 GALNT17 SLC1A3 HSD3B7 SLC5A7 OXGR1 RXRG PTCH1 TGFB1I1 COL17A1 SEMA3A RASL10B FAM107A ADAMTS19 CLDN2 CENPV PPP2R2B PRICKLE2 DCDC2 AXIN2 ST3GAL6 STRBP GLB1L2 SRRM4 CTXN3 PGPEP1 CHST9 STEAP3 KISS1R SLC35E4 AMIGO2 FLT3LG IL7R KREMEN2 CD109 PLAU MARCHF3 LIMS1 RUBCNL SLC1A6 GSDMD ME1 PAPSS2 AHNAK MTMR11 ENC1 ETS1 ARHGEF6 GRAMD2B TCTA LRFN2 WDR45 SYNM SYNPO2L RUNX2 TMEM154 KCNMB1 FGF10 POPDC3 SPON1 CASP8 ZCCHC24 GPM6A C8orf34 CLU MMP14 RAB13 TNFSF12 IRF1 C3AR1 RSU1 DAAM2 TUBA4A CHRM3 TIMP2 KLF6 MAP4 NR3C1 AHR GRM7 CAV1 SLC8A1 HLA-E COL16A1 ITGA7 PRMT8 B3GALT4 ANKRD18B TRAF3IP2 LRRC55 SGCB BCL7A ZNF827 IRF9 KCNK5 TACC1 LHX3 SELENOM PLEKHS1 IFITM3 HLA-C OSMR SNTG1 MR1 FRMD8 ACOT12 NHSL2 FAM111A ATP1B2 DLEC1 ARHGAP1 DOC2B NEBL S100A3 TET1 LYPD6B EFNA1 ADCY2 ETV5 COPZ2 RPS6KA4 PSMB10 FIBCD1 DDR2 ACER2 YOD1 CD44 MOXD1 ITGA4 NBL1 EDN1 KCNIP4 DDC KRT80 SOD3 GSTT2B VSTM2A PARM1 ADM SMIM14 CD247 MOB3C MFSD6 HES5 CDH26 NDFIP1 MAF CBR3 HLA-DMA CSRP1 NEDD9 F2RL2 BRSK2 HS3ST1 SULF2 GPER1 EPHA5 ALPL CAVIN4 INSYN2B ONECUT3 IL6ST USP49 SPRN OMG LAMA4 PEX11G CRYAB RGS17 COL21A1 APOL3 DNMBP SERPINE1 SYNPO2 CLVS1 LRP10 MYL12B MAPK8IP2 TRIM71 MEIOC DLL4 AGT ADAMTS16 ANXA1 GASK1B SLC2A12 KRT7 DIRAS3 CPAMD8 COL6A1 CXCL6 ANO1 ROM1 CDHR1 SSH3 LTBP2 EDIL3 PAX5 PLD1 PKDCC LSP1 GLT1D1 DPF3 HRH1 NFIB PANK1 RNF43 PCSK6 CAVIN1 IRF2BPL SEMA3B NNAT CEBPB EPHX2 GSN KCNH8 EHD4 GREB1L FRMD4A TGFB1 TGFBR3 WASF3 OSTF1 PEAK3 TLR3 POU2F3 DDO BST2 STK17A TBXA2R ADAMTS9 MBNL2 MPP4 NACC2 ABTB2 GRIN2A DAPL1 MYLK CYTL1 AIFM2 MORN3 GRPR TP53I3 LIN28B PARP12 ZNF483 NEUROG2 FGF7 F8A1 ENTREP1 ISLR GRK3 ANKRD13B HTR2A TIMP1 EPHB1 CCDC9B NCR3LG1 PCDHB10 GRM2 CYLD STBD1 SOX6 TNS3 BEND4 LHFPL2 UBTD1 SYTL2 SLC9A7 F13A1 HEYL MGLL ONECUT1 TGFBR2 ARPC1B MARCHF1 CHRND SNAI2 GNG12 DCHS2 ERVMER34-1 USP44 CAMK2D PXN MYADM JADE3 CRYBA4 TANC1 SLITRK5 RNF128 GBP2 ARID3B ITGA11 RAPGEFL1 KIRREL3 DTNA DUSP6 MAMLD1 ZNF488 PLEKHG6 MYOF NOTUM NPAS2 CXCL5 GPR146 MYL9 MT1E PDE3B TMEM9B FURIN CFI ARHGAP31 TAPBPL WIPI1 INPP5D SOHLH2 BHLHE40 KCTD4 MOB3B PRB3 TRABD2B HCN4 RNF122 PLSCR4 MET PDGFA CREG2 STAR DIPK1A RAPH1 MMP24OS COL9A3 SYTL5 IFI16 SYNJ2 PARP10 TMCO4 TRAM2 EVI2A SFRP2 HLA-DRA EVA1C ERRFI1 ABTB1 IL17RC CPQ NAALADL2 RASL12 ITGB5 ACTN4 RRAS CHSY3 KCNH1 AMPH TNFRSF12A CALCRL SLC9A9 TLE6 GFAP PRICKLE1 SPARC SULT2B1 SLCO3A1 DENND2B DPYSL3 BTN3A2 AXL GLI1 STK26 THBS1 TDRD7 C1R F11R DNAJC22 CRIM1 MTNR1A CRHBP GAL ADRA2A PIK3IP1 GAB3 EMP3 EPHB6 LIX1 EFNB2 SFN COBL CD38 RAB27A CDH1 CNTFR PDLIM4 PLAT LRATD2 VCAM1 AMER1 SPP1 RFTN1 NR4A1 SCN4B GPRIN2 GLRA1 MMP9 MPP7 TAGLN2 MCHR1 DUSP22 MBNL1 COL9A1 PARP9 EGF LIF FAM20C KCNN1 SGCD ADAMTS14 ACTG2 S100A11 PRUNE2 CD164 PLAAT4 MAP2K6 HSPA6 MAP3K6 ELF4 RHOJ CDCP1 PLP2 CXCL16 CA12 LMNA CYBRD1 SLC2A4 CALD1 ACSS3 SLC16A6 TRIM47 SEMA6A CRYBB1 COL8A1 NEK6 CDC42EP3 ZNF124 PHF11 IFIH1 CD9 CEMIP MEF2D BCL11A TLCD1 VWA5A ITGB4 GATA5 SEZ6 TUNAR OSBP2 VSX2 CHST2 PPP1R1A OSR1 PLEC PCED1B APOL6 PSTPIP1 SPRYD3 ACTN1 FLT4 KHDRBS2 PLIN4 LHX4 CHPF HLA-F SAMD9L MMRN1 CPLX2 ZBTB39 NTSR1 ATXN1 PRRX1 CYYR1 IL6 RTL1 HSPB8 TGFBI TK2 SRPX2 IGSF9 MYB CORO2B PHACTR3 ANGPTL1 PDE1B S100A2 SHC1 TRPM8 SQOR PLB1 KCNH7 HLA-DPA1 FAM117A BAG3 STING1 ZNF365 PSMB8 ASIC4 KIT SLC10A3 NT5E IQSEC2 CD274 MYL6 KCNC1 PLCD3 KCNN4 ASGR1 PHEX HCN1 SMPX MAOB ENG CD74 UBA7 KLRC4-KLRK1 CTSB DUSP9 L3HYPDH GALNT9 CSRNP3 SMAGP PALLD IGFBP6 TRIM6 SHFL C6orf15 MT2A CSF1R FABP7 DAAM1 ADAMTS15 TNFRSF1A EPHA3 CDKL5 WASHC3 OPTN S1PR1 SFRP4 GINM1 TMEM200B MYOCD PBXIP1 UBASH3B PMP2 PROSER2 KCNJ4 UPP1 PDE1A IFIT3 SYT12 DACH1 PTHLH IGFBPL1 PLPP1 ARHGEF16 SLC40A1 PPP4R4 C16orf82 DBX1 CFAP57 CNNM1 CYB5R3 APLP2 LPAR3 ENDOD1 NUDT18 NR2F1 SCUBE3 CACNA2D2 S100A13 SLC35D3 GLIS3 PPL TRIM48 CCDC28A IFI35 UBALD2 SERPINB8 UBE2H TPBG TLCD3B RPRML C4orf50 TMT1B ARHGAP23 P2RX7 TBX2 SLC25A18 MXRA8 FIBIN MLPH COL1A1 CFAP91 PTPRE DNMT3B SH3KBP1 IL10RB CTDSP1 SLC22A4 PIEZO1 MAL2 MMP10 GLIPR1 KIAA0040 TRAK2 LAMB2 HFE PCDHGC5 TMEM151B TFPI CEBPD FRMD5 ITGB1BP2 SH2D5 CMKLR1 PIPOX EPHX4 LRRTM4 SH3BP5 ST3GAL5 SERPINB7 CSGALNACT1 DNAH9 ZNF74 GNAL FZD9 CHST7 PDE7A LGR5 DTX4 ANO2 DKK1 SPEG RYR1 HRCT1 GBP1 CCPG1 OSBPL5 RPE65 STK32B ZNF589 MMP13 TRIM56 SPATA20 TNS2 NIPAL3 LRGUK CD59 FGF1 TMSB4X AOC3 CH25H GAS2L1 ST6GALNAC2 GBP3 CARD6 MFAP5 HIF3A NRARP CCDC138 CAVIN2 CAST LPL APOL1 CXXC5 SYNE3 HMCN1 CCN4 AP1S2 SDC4 PRSS33 ELAVL2 PTCHD1 KCNJ11 LRAT BBOX1 MYCN POPDC1 SNORC IGFBP7 TPM1 ERAP2 FZD2 TFR2 CREB5 VAMP5 VIM ZBTB4 PPFIA2 C1QTNF4 BHLHE22 NECAB2 PXDC1 FRAS1 RHOF PHLDA1 CLEC2B SHTN1 ARHGAP29 ANXA11 HGF FHL2 FCGR2A PPM1H GPC1 ADAMTS20 CDKN2C IFI44 SPRY1 RETREG1 VSX1 VEPH1 SOX1 NFIX GPM6B CP GALNT8 ITGA8 LOXL1 ENTPD2 NCEH1 TNNI3 PPP1R3B SP5 DPYSL5 RASSF3 FIGNL2 SLC16A10 CAPS OLFML3 GGT5 PAQR9 ASB13 SH3GL3 HCN2 FBXO32 EMB SALL4 EPHX1 RRBP1 TAFA4 TAP1 BNC2 VWCE CDH13 PREX2 SAMD9 ARHGAP44 COL5A2 ZYX SMIM29 IKBKE HS6ST3 MICAL2 FCGRT SPOCD1 NIBAN1 PROCR PLD5 NEUROD1 EPAS1 ATG9B ACVR2B TM4SF1 GCHFR AHNAK2 ARID3A ADAMTS3 INSYN2A SFXN3 CAV2 HLA-DRB5 THY1 ALDH3B1 JADE2 ITGA3 CRABP1 ARSI RNF175 SALL2 RHBDL3 TRADD PLEK2 PHLDA2 MYO5B CCDC169 CD99 EQTN SAMD5 CABCOCO1 SCN4A MAML2 APOL2 ACADL JUN HRH3 LGALS3 PRNP EPB41 EDA C6orf118 ITM2B IDS NKD2 MVP PLK2 RBM47 MGAT5B RHOC TRIT1 HLA-A CCN2 LYNX1 HLA-DRB1 CREBL2 WDR1 CLDN11 GREM2 MYC COL10A1 VDR DOCK5 TSHZ2 MYH9 SPRY4 CBX2 ARMC3 TH ASTN2 HOXB1 SLC47A1 ADAM12 CLDN4 GMPR HERC6 PPP1CB BEND6 IL11 COL6A3 IKZF1 GRIP1 VMAC NKAIN1 GALNT5 APOBEC3G ADAMTS4 SLC27A2 CNIH3 TOM1L2 KBTBD8 LRP1B WWTR1 ARSG PLXNB3 NEUROG3 ANXA4 MEGF6 SLC14A1 FNDC3B AMZ1 METTL24 SORCS3 EHD2 DTX3L FGF9 SKIDA1 SH3BGRL3 GPR18 DRD1 ABCG1 RAB31 SSPN KAT2B GALNT6 PLPPR3 NIBAN2 PMEPA1 BAAT IFIT2 NEUROD4 KCNJ2 FCGR2B PLOD2 SYT13 FGD6 LUM SDSL GFPT2 MAPK15 COL22A1 TGFA PLOD3 MXRA5 SLC25A45 BATF3 CAPG KIF26B SYNC SCN5A IGFBP5 SH3RF3 EFEMP2 CFH INTS6L LHX2 NCKAP5 POU4F1 COL6A2 UNC5B TWIST2 CTCFL FAM114A1 P4HA3 ALCAM QRFPR STOX1 C7orf57 SHISA3 BAMBI SLFN13 HSPB1 NEUROG1 ZNF436 CSRNP1 TSGA10IP EPDR1 SCML2 POLD4 CDC42EP1 FST C1QL1 FGFBP2 REM2 MYORG MGP FKBP9 ABHD4 CARD16 ADGRL4 SPATS2L PLA2G3 SLC67A1 ANXA2 ITK HEXD KCNIP1 DSC2 HLA-G KLF5 NMI PARVA LPP SOCS3 MAN1A1 TNFAIP6 ELK3 TPST2 ST8SIA5 MAP3K7CL COL3A1 LRRN1 ENPP2 HILPDA PTGFRN UAP1L1 ABCB1 GALNT4 HAS2 FAXDC2 ADAMTS1 ARHGEF37 JAK3 ARG2 ZDHHC11 TNC IER3 TMEFF2 SDC3 SYT2 ADGRE5 NRTN APOD SMPD1 GXYLT2 TENM2 LRRTM1 TSPOAP1 SLC12A4 SQSTM1 CRYBA1 KIF26A SLC6A16 ATL3 TCEAL3 TLR6 SELPLG HOMER2 CAMKV LAPTM4A SHPRH NELL1 SBSPON SV2C B3GNT9 ZBTB16 SLC16A4 SLC18A2 CDKN2B NRG3 MYOM2 TMEM229A SIGLEC15 CELF2 ATP1A3 FBLIM1 BMP6 CARD10 LYL1 KCNQ4 IRF2 TRIM43 GPAT3 IRF8 PNPO FAM47E-STBD1 IMPA2 ENTPD3 BRINP3 MFAP3L MAFF TERT SOX14 NPS TLN1 ECM2 RGS6 MALL SFXN2 OAS3 NR6A1 RPS6KA6 KHDRBS3 RASSF9 TRIM38 PSD4 PRKX NLRC5 RADIL CRABP2 MICALL2 NALCN SERPINB6 IL15 DOC2A LMO7 SSC5D AOC2 KCNE4 TESMIN MLC1 P2RX6 C20orf96 CD63 CBFA2T3 SERINC3 DIRAS2 TEX15 NRK CDKN1A PODNL1 NGEF STK32A GFRA2 TRABD2A PSMB9 PMEL MAP3K5 STXBP6 TMEM53 BHLHE41 CUX2 PHF21B PCDH20 EMP1 DPYD NRP1 CHODL BLVRB RCOR2 ECM1 EREG TMBIM1 TNFSF18 PMP22 C6orf141 CALCB LRRC4C RAB7B SCN9A CDKN2A NELL2 CLSTN2 S100A10 C3orf80 TCAF2 S100A16 GDF5 MED28 LZTS1 PCDH18 BTN3A3 LAMB3 PRSS23 PODN CKMT1A ABCC3 NKD1 DBH MCC LRP2 DKK3 MEDAG PGM5 NEXMIF HLA-DQA1 SRPX WIPF1 CCDC33 TMT1A LRIG1 CYS1 PDE1C PTGDS PCDH10 PODXL WNT9B TRIB2 MEF2C CPEB2 CRYGD CEND1 PDLIM2 CAPN2 PTPN3 ADAM11 GRIK3 REPS2 PARVG SLC41A2 CASP1 PDP1 LRFN1 PRTG MITF BMP1 SP140L RPS6KA2 PLIN5 FOSL1 CGNL1 MAP1LC3A CAPNS1 HRC CHST3 SHANK1 NUPR1 ARSJ CSPG4 PNMA3 CTSO XKR7 PPP1R3G SLC4A4 SH2D3C CPLX1 KIRREL2 DLEU7 CD151 DNM3 TUB CCNJ B2M SHISA4 RPH3A WNK2 BAIAP2L1 ORAI3 NMRK1 DDX60L CASP4 SPSB4 PIK3C2B SRPK3 PLS3 HEY1 GDF10 ATP8B1 IGFBP3 KIAA1614 ZNF732 TICAM1 OLFML2A TRIM22 ANO3 ZNF575 KLF15 GRIK5 DHX58 PCDH8 ITM2C ADCYAP1R1 ARSD ATP8A1 IL18 CCM2L RIN1 PLEKHH1 ITGB1 ANXA5 CRYBG1 DENND2A APOBEC3C ARHGAP27 EFNA5 ST6GAL1 MAK MXRA7 LIN28A LGALS1 PPIC ADAMTS5 NNMT GRN SLCO2A1 PLAGL1 ISM1 RUNX1 DGKG IGDCC3 TNFSF13 GJA3 KLF2 CXCL3 RASGEF1B NDRG1 SPOCK3 S100B ACTR3B ADAM9 DLL1 SLC27A1 TSPAN18 SLC16A14 RNF152 PLXNA4 IQGAP1 CADM1 CIITA ITGB3 MPP3 HBEGF TIMP4 LAMC1 PDE8B EFCAB10 PLOD1 TLL1 RUNX1T1 SCG2 JOSD2 ZNF215 RNF19A ADAMTS7 KLRG2 NXPH1 SH3BP4 PLCD4 ARAP2 DNAH6 GJB2 FOSL2 TNFSF4 C1QTNF5 CD302 PTPN14 GLIPR2 KIF19 SPRY2 OLFM3 GCNT1 SYT4 RCAN1 IRS2 MYL12A TRANK1 FREM1 KIFC3 ECE1 ESRRG SNED1 DYDC2 CSPG5 MMP1 FZD10 PDCD1LG2 CNTNAP2 PLCE1 SERHL2 CSF1 IL1RAP EBF3 PRR16 TAPBP NQO1 ANXA3 SH3D19 HIC2 KIFAP3 EMILIN3 APOL4 SP100 MRC2 C15orf62 ADAMTS18 ANGPT4 RTL8C NOL3 DLGAP3 MOV10L1 TACR3 LEFTY2 PRKCG GBP5 THSD1 HR RAB12 ADGRL2 SLC34A2 LRRN4CL BMX SLC7A14 DCBLD2 MMP19 PCDHGC3 TSPO NFIC BRINP1 PCDHB14 PDE7B CREB3L1 PLA2R1
Column: media-2.xlsx-DEG_tumorigenesis_common-1400_DEG_between_iNPC_and_iDMG_common_across_genotypes_related_to_Fig_4
Caption: in contrast to TP53R248Q iNPC (Fig. 2B). The 135 differentially expressed genes (DEG) (Q<0.05, **Supplemental Tables**)

Paper: PMC9980117
